Paper: PMC12501932 (part 4 of 5)
Source: Rummagene, which extracts columns of genes from supplementary tables. Genes are given as human symbols even where the study used another organism, and not in the table's order.

Column: pr5c00400_si_003.xlsx-LiP_MRC5-Unnamed_11
Genes (81): EPB41L2, CFL1, RPL3, ARPC1B, FLNA, RPLP1, G3BP1, RPS11, ITGA5, RDX, RPL12, CAV1, RPS7, MYH9, MARCKS, ACTN4, RHOG, HSPA5, RPS14, RPS17, RPL7A, ACTN1, ITGB1, CLTC, RPS19, RPS15, YWHAE, RPS10, TLN1, FLNB, P4HB, CORO1C, VIM, PFN1, CNN2, ACTN3, CNN3, AHNAK, RPL4, RPL5, CDC42, RPL27, ZYX, BSG, RPLP2, RPS8, CNN1, RPS3A, RRAS2, RHOA, RPL37A, MSN, RPL10A, RAC2, CALR, CPNE3, LIMS1, YWHAZ, RPS3, HMGA1, ANXA6, FLNC, PPIA, RPS2, RPLP0, HNRNPK, ANXA5, HSPA8, RAC1, PPIB, PCBP2, PDIA3, PLEC, RPL19, NPM1, EZR, RPL30, RPL38, RPS5, RPL23, CD44

Column: pr5c00400_si_003.xlsx-LiP_MRC5-Unnamed_12
Genes (9): GNAT1, GNAT3, GNAI3, GNAT2, GNAI1, GNAO1, GNAL, GNAI2, GNAS

Column: pr5c00400_si_003.xlsx-LiP_MRC5-Unnamed_13
Genes (12): RAB1B, RAB5A, RAB35, RAP1B, RAB1A, RAP1A, CDC42, RAN, RAB5C, RAB7A, RHOA, RAC1

Column: pr5c00400_si_003.xlsx-LiP_MRC5-Unnamed_14
Genes (47): RAP1B, RHOG, EHD1, RAB1A, GNAI3, RAC1, RAN, EEF1A1, GNAI2, RAB3B, SAR1B, RHOJ, SAR1A, GNAT3, CDC42, ANXA6, EEF2, RAB2A, RAC2, GNAT2, ARF4, HSP90AA1, GNAL, TUBA1C, RAB34, GNAI1, RAB7A, RHOA, RHOQ, RTCB, TUBA1A, RAB5C, RHOC, TUBB, RAB1B, RAP1A, GNAO1, RAB35, ARF5, RRAS2, TUBA1B, RAB5A, GNAT1, TUBA3E, EHD2, RP2, GNAS

Column: pr5c00400_si_003.xlsx-LiP_MRC5-Unnamed_15
Genes (39): SAR1B, GNAO1, ARF5, RHOQ, RRAS2, RAB34, RAB7A, RAB1A, RHOA, GNB1, GNAL, GNAT1, EEF1A1, RAC1, RAC2, GNAT3, EEF2, RAP1B, RHOJ, RAN, RAP1A, RHOG, GNAI2, CDC42, GNAS, TUBA1B, ARF4, GNAI1, SAR1A, GNAT2, RAB5C, RAB3B, RAB1B, GNAI3, RHOC, RAB5A, TUBB, RAB2A, RAB35

Column: pr5c00400_si_003.xlsx-LiP_MRC5-Unnamed_16
Genes (31): TMED10, RAC1, NAP1L1, YWHAE, HSP90AA1, RAN, ITGB1, SND1, CALU, BSG, RAB1A, RAB5A, ANXA6, STOM, HSPA8, PDIA3, SLC2A1, RAB2A, SLC3A2, PPIB, HSPA5, YWHAZ, ANXA2, RAB5C, CANX, RPN1, SEC22B, P4HB, CTSD, PRDX1, CLTC

Column: pr5c00400_si_003.xlsx-LiP_MRC5-Unnamed_17
Genes (187): PTBP1, SND1, NONO, COX4I1, PFN1, CLTC, RPS19, RPL7A, CYB5B, RPS12, MYL6, EHD2, RAN, CAV1, ENO1, ITGB1, RPL21, CKAP4, PRKDC, CFL1, RAB35, ALYREF, MYO18A, NOP56, RPL19, EEF1A1, RPS15, HNRNPL, RRBP1, CHMP2A, VDAC2, KPNB1, LGALS3, MTA2, PCBP2, STOM, SAMM50, MYH9, BCL2L13, PA2G4, HNRNPM, CPSF6, FLNA, SSR1, GPX8, ANXA2, GNAI3, ANXA5, KHSRP, PGK1, NOMO1, SLC3A2, HSPA5, ALDOA, RPS17, RPS14, CDC5L, ATP2A2, RPL10A, MMGT1, MVP, RPL10, HNRNPUL2, RPL4, KHDRBS1, CALU, CLTCL1, RBMX, EIF4A1, IMMT, CAST, RPL12, RECQL, DDOST, RPS3, HSPA8, HSP90AA1, CAPNS1, HNRNPA2B1, SLC2A1, RPL29, PICALM, CYB5R3, IFI16, ARL6IP5, EIF5A, CAPRIN1, NAP1L1, MGST3, RPS27A, GORASP2, SLC25A5, RRAS2, MDH2, XRCC5, VPS45, PSMC6, TM9SF2, AHNAK, GTF2I, HNRNPH1, TMED2, RPS7, RPS6, MATR3, CDC42, PRPF19, LRRC59, RPSA, MTCH2, EZR, RPN2, ECI2, ABCC1, DDX1, RPL10L, KTN1, VDAC3, HNRNPK, RPL27, RPL30, PPIB, TOMM40, RAC1, HNRNPF, RPL23, HSPD1, PSMC4, ADD3, FXR2, GNB1, CANX, RPL13, RPN1, GAPDH, HNRNPU, GNAT1, FLNB, HNRNPA1, ANXA6, RPS2, EEF1G, RPL11, SYNCRIP, PGRMC2, RPS8, SLC25A24, DHX9, ARF4, SERBP1, RAP1B, ILF3, BSG, RBM23, PGRMC1, TM9SF3, VDAC1, PIGK, EIF4A3, RPS10, GNAI2, MTHFD1, RPLP2, LMNB1, RPS5, NPM1, RPS23, MT-CO2, HNRNPC, RPL5, PPIA, NUCLEOLIN, GNAS, PCBP1, PARP1, RPS11, EEF2, RPLP0, TMED10, CNN2, CLTA, YWHAE, SLC25A3, CALR, EHD1, HCFC1, RPL24

Column: pr5c00400_si_003.xlsx-LiP_MRC5-Unnamed_18
Genes (10): CAPRIN1, G3BP2, MAVS, FUS, HNRNPA1, TARDBP, NPM1, G3BP1, HNRNPA2B1, LGALS3

Column: pr5c00400_si_003.xlsx-LiP_MRC5-Unnamed_19
Genes (40): ALYREF, PKM, RPL24, HSP90AA1, SF3B1, SRSF1, EIF4A1, FUBP1, PCBP1, RBMXL2, HNRNPM, HNRNPK, DENR, TPR, PCBP2, RPS2, KHSRP, TRA2B, CHTOP, RBM8A, RPS3, HNRNPA0, CPSF6, HNRNPL, CAPRIN1, MRPL12, RBM25, RBM42, G3BP1, PTBP1, RBMX, DHX9, EIF4A3, KHDRBS1, HNRNPAB, LSM14B, CALR, RPS5, HDLBP, G3BP2

Column: pr5c00400_si_003.xlsx-LiP_MRC5-Unnamed_20
Genes (127): RDX, HSPD1, RHOQ, SLC25A5, RTN4, STOML2, SLC3A2, ARL6IP5, UBC, FLNA, TUBA1A, TMED10, ARF5, ACTN4, MYLK, FLNB, RAP1B, GNAL, YWHAE, RHOA, SUMO1, CHMP2A, ACTN3, MORF4L2, LMAN2, ANXA4, BASP1, RAB5A, ARF4, GNAI2, FLNC, SLC25A3, CLTC, HSP90AA1, CPNE3, RHOG, CLTA, MARCKSL1, FAS, ENO1, ITGB1, ACTN1, HDLBP, ABCC1, MSN, S100A6, MYH9, RHOJ, UCHL1, RP2, MAP1B, ADRM1, NUMA1, CALD1, RAB7A, KTN1, MARCKS, RPS3, CLTCL1, CDC42, GAPDH, RAB5C, ANXA2, ZYX, RPSA, EEF2, EHD1, WDR1, HINT1, ASPH, GNAI1, RAC1, RAP1A, GNAI3, PICALM, UBB, UBA52, EPB41L2, GNB1, PGRMC1, LIMS1, RTN3, GNAT2, EWSR1, RRAS2, TBC1D10A, RAB3B, RHOC, SURF4, TLN1, GNAT1, CAPNS1, EHD2, ADD3, CD44, HSPA8, BSG, RPS27A, PLEC, HNRNPF, PHB2, AHNAK2, VDAC1, SLC2A1, MMGT1, TDP1, GNAT3, LGALS3, VAPB, EEF1A1, EZR, ITGA5, XRCC5, VAPA, AHNAK, RAC2, CAV1, HSPA5, TM9SF2, STOM, VIM, DDOST, CHMP1A, GNAO1, ATP2A2, PRDX3, CKAP4

Column: pr5c00400_si_003.xlsx-LiP_MRC5-Unnamed_21
Genes (46): HSP90AA1, CDC42, RBMX, PPIB, RPL5, RBM39, VCP, KHDRBS1, NUMA1, MYH9, TRA2B, HYPK, RPL23, HCFC1, RPL11, CLTC, PRDX3, MTA2, CAV1, PYHIN1, DHX9, PHB2, TRIM28, RBBP4, P4HB, PARP1, GNAT3, EZR, HSPA5, XRCC5, HSPD1, RPL10, TUBB, PRKDC, ACTN4, NASP, HNRNPU, HNRNPC, HDAC1, PPIA, SPATS2L, NPM1, NOMO2, RAN, RPS7, RPL3

Column: pr5c00400_si_003.xlsx-LiP_MRC5-Unnamed_22
Genes (432): PICALM, GNAO1, COL1A1, ACTN3, MTDH, ALYREF, PA2G4, ANP32E, MGST3, EIF3I, TMPO, ILF3, HNRNPA2B1, HYPK, SAR1B, RPL7A, EIF5A, RCN1, PYCR1, PUF60, GAPDH, LMNB1, IMMT, SRSF5, RTN4, CAPNS1, RAB5A, RPS15, LMNB2, SF3B1, ANXA2, CCAR1, SPCS2, RAP1B, NONO, PSMC4, UBA1, HNRNPAB, SFPQ, RRAS2, CDC42, SEC22B, RPSA, SRSF1, PSMD4, MAVS, GTF2I, MRPL48, TLK2, GNAL, PRKDC, MORF4L2, RAI14, HDAC1, STAG1, RECQL, CLTA, KPNB1, PDLIM2, CRIP2, NOP56, SF3B3, NPM1, PPME1, TMED2, S100A6, ITGA5, GNAI1, FUBP1, RPS2, ERCC2, NDUFA13, NDUFS1, RBM23, TDP1, RPS3, CPSF6, FSCN1, MYO18A, SDHA, RPS3A, MTCH2, PSMC6, EZR, PFN1, RBM25, PGK1, RNPS1, RPN1, NOMO1, HNRNPM, ITGB1, SAR1A, EIF4A2, RBMX, CPNE3, CORO1C, IFI16, SH3BGRL3, CALD1, RPF2, SLC25A5, GORASP2, RPS7, TCP1, MVP, GNB1, CCT5, RCN3, ATP2A2, THRAP3, SF3A1, NASP, GNAI3, ANXA5, RPL17, SF3A2, RDX, CENPF, UBB, PSMB6, ATAD3A, MATR3, UBLCP1, SLIRP, HNRNPDL, AHNAK, RPL11, LSM14B, NUCLEOLIN, HINT1, ACTN1, RPS10, HNRNPU, UBC, EIF5A2, YWHAE, TLN1, RAB7A, RPLP2, HNRNPA3, CCAR2, SF3B2, SLC2A1, GPX8, RPL3, APOBEC3C, PGRMC1, FLNB, TUBB, PSMD14, ZNF207, NDUFS4, EEF1B2, RBM8A, TIMM50, RAB1A, PHB2, KPNA4, RPS12, MYL6, EEF1A1, PDCD6, VCP, RHOG, ASPH, OSTC, RPL10A, AHNAK2, ALDOA, APEX1, SERPINH1, RPL37A, TMED9, VAPB, CAV1, ARPC1B, DHX9, SSR3, DNTTIP2, TPT1, RPL30, GNAS, MAP4, CAST, SUMO1, PSMB7, NDUFB10, MTA2, YWHAZ, RAB3B, HNRNPH1, MRPL12, ARF4, SURF4, SNRPA, RBBP4, PRKCSH, SYNCRIP, PUM2, LMNA, KHDRBS1, HNRNPC, FXR2, NUMA1, FAS, RPL23A, CCT2, SCO1, RTCB, RPS8, RAVER1, SLC3A2, UBAP2L, AGFG1, RSL24D1, RPS5, LGALS3, RPL38, RPS23, SND1, HNRNPL, RPL15, COX5A, EHD1, UQCRC2, SSR1, ARL6IP5, HNRNPK, HSP90AA1, SERBP1, HMGA1, TARDBP, TIMM44, ANXA4, RPS14, KTN1, DENR, TBC1D10A, U2AF2, MAP1B, MTHFD1, CFL1, ADRM1, GNAI2, SS18, EEF1G, RHOJ, UQCRC1, NOMO3, TAGLN, HADHA, CDC5L, TOX4, MYLK, SF3A3, SF3B4, HNRNPD, TUBA1A, RAP1A, CANX, GLRX3, NDUFAB1, NOMO2, SAMM50, CALR, HMGN2, TLK1, TUBA1C, XRCC5, PGRMC2, TRA2B, PPIA, RPLP1, VPS45, G3BP2, SRSF3, P4HB, HSPD1, PPIB, NAP1L1, CLTCL1, TBL1XR1, DNAJC17, EWSR1, TMED10, RPS19, PCBP1, PTBP1, RBM3, PRDX1, RAC1, AIFM1, ZYX, PCBP2, CIRBP, G3BP1, CKAP4, VAPA, RPL24, HNRNPA1, STOML2, UQCRFS1, EIF4A3, EIF4A1, RBM42, ANXA6, HSPA8, MMGT1, RPL10, BSG, RPS6, COX5B, FKBP3, CALU, MT-CO2, TCOF1, TPR, MICU1, RAB1B, DBN1, BCL2L13, COX4I1, TUBA1B, VIM, PDIA3, RHOA, CTBP1, RPL5, FLNA, RPL13, LIMS1, VDAC1, NDUFV1, RAB5C, RP2, HDLBP, LMAN2, RPL4, RPL21, TOMM40, FLNC, EEF2, VDAC3, CD44, S100A11, HNRNPF, SMAD4, RPS27A, LGALS1, BASP1, ECI2, COL1A2, UCHL1, HMGA2, RPL19, MARCKSL1, HSPA5, RBBP7, LRRC59, UBA52, ARF5, CNN1, NCOA5, MYH9, PRPF19, RPN2, KHSRP, CLTC, ACTN4, RPL12, EPB41L2, FOXK1, SQSTM1, SARNP, CYB5B, NPLOC4, EHD2, CHTOP, MSN, TUBA3E, TAF15, HCFC1, NUP160, RFC2, PDHB, VDAC2, RHOQ, PABPN1, HTATSF1, PRDX3, PLEC, CYB5R3, RPL27, SON, RPS11, RAN, PUM1, RPLP0, CTSD, RHOC, DDRGK1, RTN3, CCDC90B, RAC2, PIGK, SUN2, NDUFS7, NUP214, TP53BP1, CHMP2A, RPL23, DEK, MTX2, CENPV, CAPRIN1, HNRNPH3, LETM1, ENO1, RAB2A, PARP1, HMGB1, STOM, FUS, CHMP1A, DDX1, TRIM28, FTSJ3, RBM39, RAB34, PKM, DDOST

Column: pr5c00400_si_003.xlsx-LiP_MRC5-Unnamed_23
Genes (17): LGALS1, RTN4, MORF4L2, ACTN1, FAS, APEX1, ACTN4, ACTN3, TPT1, BCL2L13, HSP90AA1, RBM25, CALR, VCP, ANP32E, RPS3, TARDBP

Column: pr5c00400_si_003.xlsx-LiP_MRC5-Unnamed_24
Genes (46): G3BP1, HNRNPL, DDX1, DHX9, PABPN1, GAPDH, HNRNPU, PCBP2, NPM1, VIM, CPSF6, SLIRP, SYNCRIP, PCBP1, ILF3, HNRNPA1, RPS7, HNRNPA3, HSPA8, XRCC5, HNRNPA0, PUF60, RBMX, RPL5, HNRNPK, HNRNPAB, RPL27, EEF2, RPS6, HNRNPH3, ACTN4, HNRNPF, RPS5, HNRNPA2B1, RPS3A, RPS3, RPLP0, LSM14B, HNRNPD, RPL4, PA2G4, MVP, NUCLEOLIN, RPS8, G3BP2, HNRNPH1

Column: pr5c00400_si_003.xlsx-LiP_MRC5-Unnamed_25
Genes (15): APEX1, RSL24D1, RPS7, RRBP1, RPS23, RPL10L, RPS17, RPS11, RPS5, RPL23, RPL27, RPL15, RPS10, RPS3, RPS19

Column: pr5c00400_si_003.xlsx-LiP_MRC5-Unnamed_26
Genes (217): SF3B1, RPL21, RPS12, RPS7, PRDX1, THRAP3, AGFG1, APOBEC3C, HTATSF1, GLRX3, MATR3, CALR, CKAP4, TIMM50, RNPS1, RBM39, SRSF3, RDX, CDC5L, RPL15, RTN4, PABPN1, RBMX, CHTOP, TPT1, RAVER1, EIF4A3, RPF2, MRPS5, HNRNPH1, RPS19, HDLBP, RPL19, EEF2, RTCB, FTSJ3, DNTTIP2, RPL27, DEK, RPL4, HNRNPM, RPSA, HSP90AA1, SERPINH1, PSMD4, SLC25A5, PCBP2, HNRNPDL, UBA1, PDIA3, HNRNPH3, ALYREF, CAPRIN1, FUS, RPL10, ANXA2, RPL29, RPL13, RPL17, RPS3, HNRNPA2B1, YWHAZ, ZNF207, PA2G4, RPS3A, RPS11, RPS8, IFI16, RPS10, RPN1, NONO, RBM8A, EIF4A2, RPS14, HNRNPAB, PCBP1, EIF5AL1, HMGN2, RBM42, HMGB1, RPS5, EIF3I, VCP, SND1, PTBP1, HNRNPA1, PUF60, RBBP7, HNRNPC, KHSRP, TARDBP, SON, RRBP1, CAST, FUBP1, RPS17, RPL12, RPL30, XRCC5, RBM3, FLNB, RPS15, CIRBP, SARNP, NAP1L1, RBM25, G3BP2, PFN1, HMGA1, SRSF1, NUCLEOLIN, KHDRBS1, RPL11, TAF15, LGALS3, PUM1, EWSR1, KTN1, CLTC, U2AF2, LRRC59, SUMO1, ILF3, NPM1, RPS23, EIF5A, UBC, EIF4A1, HNRNPU, SPATS2L, CPSF6, SF3A3, AHNAK, PPIA, SYNCRIP, RPL23A, PLEC, SLC3A2, TRA2B, RPS27A, HNRNPF, ENO1, RPL5, PRKDC, ACTN4, PKM, P4HB, UBAP2L, MTDH, PUM2, MAP4, RPLP0, SF3B2, ZYX, MYH9, DDX1, HSPA8, CCAR2, FKBP3, RPL24, RPS2, HNRNPK, SFPQ, RPL38, DHX9, RPL37A, NCOA5, LSM14B, RPL7A, SLIRP, RPL23, EZR, KPNB1, NOP16, G3BP1, FLNA, SF3B4, SF3A1, SF3A2, DNAJC17, MRPS28, HNRNPUL2, ALDOA, RPL3, APEX1, EIF5A2, MDH2, IMMT, FSCN1, FXR2, RPL10A, HNRNPA0, SRSF5, HNRNPA3, TPR, SNRPA, CCAR1, RBM23, MYO18A, SERBP1, YWHAE, TCOF1, CANX, PPIB, HSPD1, TCP1, TRIM28, HNRNPL, CPNE3, LGALS1, EEF1A1, RAN, NOP56, RPS6, PARP1, MRPL12, HNRNPD

Column: pr5c00400_si_003.xlsx-LiP_MRC5-Unnamed_27
Genes (13): RHOA, SH3BGRL3, RAB34, CORO1C, RAC1, EZR, ITGB1, TLN1, EEF1A1, CFL1, ITGA5, RPS3, ARF4

Column: pr5c00400_si_003.xlsx-LiP_MRC5-Unnamed_28
Genes (46): RPL7A, RPS6, RPS11, RPLP0, RPL15, MRPS5, RPL10A, RPS2, RPS19, RPS23, RPS14, RPL19, RPL21, RPL23A, RPS8, RPL12, RPS3A, RPLP1, RPL11, RPL5, RPL17, RPLP2, RPS15, RPSA, RPS27A, RPS12, RPL23, RPL10L, RPS3, RPL27, RPL4, RSL24D1, RPL30, RPS10, UBA52, RPL38, RPL37A, MRPL12, RPL3, RPS17, RPL10, RPL24, RPL13, RPS7, RPL29, RPS5

Column: pr5c00400_si_003.xlsx-LiP_MRC5-Unnamed_29
Genes (47): RPL11, RPS3A, RPL7A, RPS3, RPL37A, RPS11, RRBP1, RPS23, RPL19, EEF1A1, RPS19, RPL10, RPS8, RPL23, RPL38, RPL27, RPL10A, RPL4, RPL30, RPL10L, RPLP1, RPL3, RPS7, RPLP2, MRPL12, RPLP0, RPL13, RPL23A, RPS5, RPS10, RPS12, RPL15, RPS6, RPS2, RPS15, RPL29, RPL24, RPS14, MRPS5, RPL5, RPS17, RPSA, RSL24D1, RPL12, RPL17, RPL21, RPS27A

Column: pr5c00400_si_003.xlsx-LiP_MRC5-Unnamed_30
Genes (8): EEF2, EEF1G, EEF1A1, EEF1B2, EIF5AL1, RPLP1, EIF5A2, EIF5A

Column: pr5c00400_si_003.xlsx-LiP_MRC5-Unnamed_31
Genes (33): CALR, HSP90AA1, PDLIM2, UBC, TUBB, RPL11, PYHIN1, HSPD1, HSPA5, UCHL1, PA2G4, RPL23, TRIM28, XRCC5, UBB, SQSTM1, YWHAE, RPS27A, TUBA1B, PARP1, SLC25A5, VCP, RTN4, UBA52, SUMO1, YWHAZ, HSPA8, PCBP2, UQCRC1, TCP1, CCT2, RPL5, NPLOC4

Column: pr5c00400_si_003.xlsx-LiP_MRC5-Unnamed_32
Genes (23): UBA52, ANXA2, RAB3B, BASP1, UBB, PPIA, TUBA1C, PICALM, CORO1C, RHOA, AHNAK, CFL1, PKM, VAPA, MSN, STOM, EZR, RPS27A, RAB34, UBC, MYL6, GAPDH, YWHAZ

Column: pr5c00400_si_003.xlsx-abund_MRC5-Unnamed_1
Genes (31): PCOLCE, ANXA1, CSPG4, SPARC, COL6A2, MFGE8, ANXA6, COL6A3, COL12A1, BCAM, CTSZ, ANXA2, COL3A1, ICAM1, COL1A1, COL5A1, PXDN, SERPINH1, F3, DCN, IGFBP7, S100A10, ANXA4, TNC, ECM1, COL18A1, SFRP1, COL6A1, ANXA11, COL1A2, LAMB1

Column: pr5c00400_si_003.xlsx-abund_MRC5-Unnamed_2
Genes (10): COL5A1, COL12A1, ANXA2, COL18A1, COL1A2, COL3A1, P4HA1, PXDN, COL1A1, SERPINH1

Column: pr5c00400_si_003.xlsx-abund_MRC5-Unnamed_3
Genes (191): DDX1, HSPA5, NACA, APEX1, BTF3, RPL9, PSMB2, UFL1, CLIC4, STRAP, NAA25, SUN1, RPL5, NUMBL, CAPN5, RPS5, RPSA, RPL22, METAP2, ADAR, RPL24, CTNNB1, RPS19, TNPO1, APOBEC3C, IGF2BP3, GAS6, HDLBP, RPL36, EIF2S3, RPS24, FARSB, ANXA4, HMGB3, CAP1, EMC8, EIF4A3, RPL18A, EDF1, QRICH1, G3BP1, RPS15, SRSF3, EIF2S2, CLIC1, RPS20, RPS21, RPL30, STAU1, KIF2A, RPL13A, ANXA6, SPTBN1, RTCB, RPS17, HNRNPL, PRKRA, FARSA, NPEPPS, SRPK1, RBM22, RPL38, G3BP2, RPS14, RPL11, GTPBP4, UTRN, FABP5, RPS12, JUP, RBM3, PABPC1, RPS8, SMU1, MTDH, PPP1R7, S100A11, RBPJ, PC, GTF2I, RPL14, IK, EEFSEC, RPS25, THOC1, GNA13, NES, PELP1, COL1A1, SBDS, PRKCA, CIRBP, RPL18, EIF2AK2, NAA15, DYNC1I2, SMURF2, RPS18, YBX3, SPATS2L, RPS7, UPF1, GRSF1, PABPC3, FUBP3, RPL7A, SPATS2, UBAP2L, SAFB2, LARP1, PPIB, CSE1L, AHNAK2, ANXA1, RPL23, RPL6, STEAP3, RPS3A, CPNE3, HABP4, GNB2, RPS2, RPL17, TRIM25, S100A10, SPARC, DLG1, GNA11, PABPN1, NMT1, YTHDF2, RPS15A, PABPC4, LIN7C, ADAM10, RPL7, PELO, RPS16, TSLIG3B, FNDC3A, RPL3, RPL27, USP10, ANXA2, ELAVL1, ANXA11, PA2G4, MMP14, BAG6, DNAJC2, RPS3, YTHDF3, RPS11, SETD3, GNAI3, RPS6, RPL4, EIF3A, TXLNA, NUFIP2, RPL8, SNAP23, RFTN1, IGF2BP1, MAP1A, SDCBP, DRG1, RPL27A, ARF6, GNB1, IGF2BP2, SRP14, RPS9, CNBP, GNAQ, CEMIP, RPL12, RPL37A, RPL23A, CPNE7, AHNAK, EIF2A, CAPRIN1, LRRC59, GBE1, DHX36, RPS28, RPLP0, EIF3E, EMC2, RPL10A

Column: pr5c00400_si_003.xlsx-abund_MRC5-Unnamed_4
Genes (29): G3BP1, TRIM25, IGF2BP1, YTHDF2, DDX1, G3BP2, PABPC1, CSDE1, STAU1, PABPC3, LARP4B, STAU2, EIF3B, NUFIP2, GIGYF2, HABP4, EIF2S1, ATXN2L, UBAP2L, PABPC4, CIRBP, IGF2BP3, ELAVL1, DHX36, CAPRIN1, YTHDF3, MOV10, LARP1, IGF2BP2

Column: pr5c00400_si_003.xlsx-abund_MRC5-Unnamed_5
Genes (55): RPS3, RPL36, RPS12, RPS3A, ZC3H15, RPS7, RPL27A, RPS11, RPS24, RPL24, RPS20, RPL8, RPS14, RPS19, RPL11, RPS15, RPL23, RPS2, RPL13A, RPL38, RPL22, RPL23A, RPL4, RPLP0, RPS18, RPL10A, RPS8, DRG1, RPS28, RPL18A, RPL22L1, RPS6, RPL7, RPL12, RPL6, RPL9, RPS15A, RPL14, RPL27, RPS21, RPS16, RPSA, RPL7A, RPS5, RPS9, RPS4X, RPL18, RPL5, RPL17, RPL30, RPL37A, RPS17, RPL3, RPS25, RPL10

Column: pr5c00400_si_003.xlsx-abund_MRC5-Unnamed_6
Genes (30): RPL9, RPL10L, RPL36, RPL10A, RPL22, RPL5, RPL37A, RPL14, RPL30, RPL12, RSL1D1, RPL8, RPL7, RPL10, RPL7A, RPL6, RPL11, RPL13A, RPL17, RPL27, RPL24, RPL3, RPL23, RPL27A, RPL18A, RPL23A, RPL4, RPL38, RPL18, RPLP0

Column: pr5c00400_si_003.xlsx-abund_MRC5-Unnamed_7
Genes (53): RPL23A, RPS21, RPL17, RPS11, RPS2, RPS4X, RPL7A, RPL7, RPL36, PELO, RPL24, RPS8, RPL18A, RPL18, RPL37A, RPS19, RPL12, RPL9, RPL10A, RPL27, RPS3A, RPS25, RPL6, RPS3, RPS9, RPSA, RPS18, RPS20, RPS14, RPL38, RPS15A, RPS6, RPL14, RPL27A, RPL11, RPL13A, RPS7, RPS15, RPL5, RPS17, RPS24, RPS12, RPLP0, RPL8, RPL22, RPL23, RPS5, RPL30, ASCC3, RPL4, RPL10, RPL3, RPS16

Column: pr5c00400_si_003.xlsx-abund_MRC5-Unnamed_8
Genes (28): RPS8, RPS12, EIF2A, RPS6, RPS28, RPS18, RPS20, DHX29, RPS5, RPS9, RPS16, RPS14, RPS11, RPS21, RPS4Y1, RPS4X, RPS19, RPS27L, RPS15, RPS3A, RPS17, RPS7, RPS2, RPS15A, RPS25, RPS24, RPS3, RPSA

Column: pr5c00400_si_003.xlsx-abund_MRC5-Unnamed_9
Genes (71): SSR4, STAU1, SERPINH1, IKBIP, RPLP0, DHCR7, PPIB, EMC8, SRPK1, SGPL1, RRBP1, LRRC59, RPS3, STOM, DDOST, CLIC1, MOGS, RTN4, RPS24, ASPH, FKBP9, CCDC134, RPS8, PRKCA, RPL18, RPS6, GIGYF2, DPM1, CKAP4, ESYT1, MGST1, RPL5, CTSZ, PXDN, PIEZO1, RPL10L, P4HA2, APEX1, ACAT1, RPL24, UFL1, RPS3A, SEC63, TBL2, SSR1, RPN2, MLEC, RPN1, TRAM1, HMOX1, ATP1A1, CCDC47, CNBP, CNPY2, HNRNPR, ELAVL1, MGST3, RPL10, KTN1, MTDH, TMEM214, P4HA1, TMTC3, RPL27A, EMC2, HSPA5, CEMIP, DLG1, STAU2, PDIA5, SPCS3

Column: pr5c00400_si_003.xlsx-abund_MRC5-Unnamed_10
Genes (28): COL3A1, CKAP4, COL18A1, HSPA5, COL1A2, COL5A1, IGFBP7, PDIA5, GPX8, IGFBP5, SERPINH1, LAMB1, MIA3, TNC, P4HA1, GAS6, COL12A1, P4HA2, PPIB, COL6A1, COL1A1, KTN1, MFGE8, ADAM10, COL6A2, CTSZ, COL6A3, TMEM43

Column: pr5c00400_si_003.xlsx-abund_MRC5-Unnamed_11
Genes (144): RPL10A, EIF3E, CTSZ, RPS15A, PPIB, SND1, ANXA4, RPS18, COL6A3, RPS16, HNRNPC, RPS8, CTNNB1, UTRN, ATP6V1B2, GNA13, RPS9, GLG1, RPL5, CAP1, SLC3A2, ATP1B3, RPL23, ANXA11, RFTN1, STAU1, ICAM1, RPS5, RPL3, GBE1, RPL22, ATIC, HNRNPL, PSMB2, EIF2S3, NPEPPS, PA2G4, ABCC1, RPL30, SFRP1, RPL4, TNPO1, CPNE7, RPS14, GNAI3, COL18A1, SLC12A2, ADAM10, SPTBN1, SAFB2, RPS19, RPS11, MFGE8, AHNAK, EIF3H, CAPN5, SDCBP, RPL24, CSPG4, ATP1A1, JUP, RPS3A, GNAS, ANXA1, GNB2, VAMP5, ALDH1L2, COL6A1, SLC1A5, CLIC4, DLG1, DHX36, ANXA6, GNAQ, BCAM, YES1, CKAP4, FABP5, DNAJC13, RPS28, BSG, ANXA2, RPL11, PXDN, CHID1, GNS, EIF2S1, GNA11, GNB1, BAG6, S100A10, PPP1R7, COL12A1, S100A11, HSPA5, GNG12, VTA1, RPL12, RAC2, RPS25, CLTC, RPS3, ACAT1, SPTAN1, MTHFD1, RPS2, PABPC1, RALA, EPB41L2, LAMTOR1, RPLP0, LAMB1, STOM, RPL27, ECM1, RPL14, LRRC57, CPNE3, MOGS, CLIC1, DSG2, RPS4X, COL1A2, PABPC3, EIF3B, SNAP23, SSR4, ARF6, RAB14, SCRIB, COL6A2, IGFBP7, RPL23A, RRAS, MYOF, DPP4, RPS20, RPL37A, PRKCA, ENDOD1, CSE1L, GAS6, PCOLCE, RPSA

Column: pr5c00400_si_003.xlsx-abund_MRC5-Unnamed_12
Genes (10): PCOLCE, MFGE8, PXDN, TNC, SPARC, ECM1, IGFBP7, COL1A2, LAMB1, COL3A1

Column: pr5c00400_si_003.xlsx-abund_MRC5-Unnamed_13
Genes (9): COL5A1, COL6A2, COL6A3, COL3A1, COL12A1, COL6A1, COL1A2, COL18A1, COL1A1

Column: pr5c00400_si_003.xlsx-abund_MRC5-Unnamed_14
Genes (70): AHNAK, RPL7A, RALA, PPIB, GNA13, RPS3, RPL8, RPS18, ICAM1, RPS4X, ANXA6, RPL13A, RPL3, LIMA1, RPL12, RPS16, RPLP0, PABPC1, RPS8, G3BP1, RPL18, RPL6, ARF6, CTNNB1, NEXN, RPS3A, CTNNA1, RPS7, CAPN5, CSPG4, RPS19, EPHA2, ITGA6, RPL10A, RPS17, DPP4, RPL23, HSPA5, RPL27, RPL30, RPL22, ANXA1, YES1, SNAP23, JUP, RPL38, TNC, RPL5, ADAM10, RPL37A, RPL9, RRAS, RPL4, CPNE3, RPL7, BSG, CLTC, MCAM, RPS14, GNB2, RPS9, SDCBP, EPB41L2, RPS2, RPS15, CAP1, RAC2, MMP14, RPS11, RPS5

Column: pr5c00400_si_003.xlsx-abund_MRC5-Unnamed_15
Genes (188): FUBP3, RPS15A, CLIC1, AHNAK, GNB1, AGPS, FADS1, F3, DCAKD, LRRC59, RPS2, ADAR, EIF4A3, RPS16, RPLP0, ICAM1, RPS6, RPS9, LARP4B, MOGS, RRBP1, RPN2, LARP1, CSE1L, TXLNA, RPS8, DPM1, PRKRA, FARSA, SLC12A2, RPL9, ATIC, RPS19, KTN1, TRAM1, CCDC47, NCLN, RPL13A, SSR1, KIF2A, EIF3H, DAD1, EMC3, UFL1, RPSA, RPL6, ECI2, CLPTM1L, GNAI3, RPS17, RAD50, RSL1D1, EIF2S1, MGST1, RPL24, STAU1, DHCR7, SEC61A1, PA2G4, RPS11, RPS7, RPL5, RPS3, SPTAN1, RPS4Y1, FARSB, COL6A1, RPL11, IFI16, RPL10L, CAPRIN1, MFGE8, PSMB2, SDCBP, FADS2, BSG, RCC2, ANXA6, DPP4, MGST3, NFXL1, RPS20, MTHFD1, SEC63, GNAS, CKAP4, RPL27A, RPL12, GIGYF2, EIF2AK2, HNRNPUL2, RPL23, FNDC3B, ABCF2, TMTC3, DDX21, GTPBP4, DDX1, SLC3A2, TNC, GLG1, SNRNP200, PARP1, EIF3F, EFTUD2, STAU2, RPL7A, RPL7, MIA3, SND1, EIF3D, RPS18, HNRNPL, RPL14, HSPA5, LRRC57, STT3A, PRPF8, RPS12, CHID1, RPL30, ABCC1, RPS15, ASCC3, STOM, RPL18A, RPS24, ESYT1, P4HA1, CCDC134, RPS14, RPL10A, NOMO1, SLC1A5, ATP1A1, CLTC, CTNNB1, DRG1, ATXN2L, RPS4X, DDOST, ADAM10, EMC1, UTRN, RPL27, GTF2I, ANXA2, RPL36, RPL18, SMARCA4, RPS5, DNAJC13, ANXA11, LONP1, RPN1, GGCX, IKBIP, FAM120A, ABCF1, EMC8, GPX8, FNDC3A, RPL8, CPSF2, RPL10, CLIC4, NAA15, GNA13, BAG6, GNB2, ABCC4, GOLIM4, EIF3A, RPL4, ELAVL1, NUFIP2, ENDOD1, PPIB, HNRNPC, HMOX1, EIF3E, ATP2B4, MLEC, ATP13A1, MTHFD1L, ARF6, PTDSS1, PABPC1

Column: pr5c00400_si_003.xlsx-abund_MRC5-Unnamed_16
Genes (19): HNRNPC, DHX36, HNRNPA3, PABPC4, PABPC3, RBMS2, PABPC1, IGF2BP3, YBX3, LARP1, RSL1D1, LARP4B, IGF2BP1, RPS7, HNRNPR, ELAVL1, CIRBP, IGF2BP2, RPL5

Column: pr5c00400_si_003.xlsx-abund_MRC5-Unnamed_17
Genes (19): ADAR, SFRP1, HNRNPC, RPS15, COL1A1, RSL1D1, GTPBP4, TNC, DNAJC13, EPHA2, SND1, RRBP1, CCDC47, COL6A1, DDX21, SNRNP200, CLTC, UFL1, IGFBP5

Column: pr5c00400_si_003.xlsx-abund_MRC5-Unnamed_18
Genes (5): COL6A1, COL3A1, COL1A1, COL5A1, COL1A2

Column: pr5c00400_si_003.xlsx-abund_MRC5-Unnamed_19
Genes (18): RPL24, RPL8, RPL30, NUFIP2, RPL6, RPL38, LARP1, RPL18, RPL18A, BTF3, RPL11, RPL36, RPS28, LARP4B, RPS21, RPL10A, RPL7A, EIF3H

Column: pr5c00400_si_003.xlsx-abund_MRC5-Unnamed_20
Genes (21): SCRIB, RTN4, RPL14, RPL38, RPL6, RPS18, RPL12, RPS14, RPLP0, ADAM10, ATP1A1, RPS25, RPL8, RPS3, RPS19, FABP5, RPL7, EIF3A, EIF3E, RPL30, SPTBN1

Column: pr5c00400_si_003.xlsx-abund_MRC5-Unnamed_21
Genes (32): HNRNPA3, PABPC3, DDX1, HNRNPR, HNRNPL, PABPN1, PABPC1, GRSF1, G3BP2, EEFSEC, RPL22, RPS5, PA2G4, PABPC4, RPS3, ELAVL1, RPS6, RPL4, IGF2BP1, RPS9, RPLP0, RPL5, G3BP1, RBMS2, RPS4X, RPS3A, RPL27, RPL22L1, RPL13A, RPS7, RPL7, RPS8

Column: pr5c00400_si_003.xlsx-abund_MRC5-Unnamed_22
Genes (18): RPS15, RPS17, RPS5, RPS4X, RPS3A, RPS8, RPS15A, RPS24, RPS12, RPS16, RPS9, RPS25, RPS6, RPS11, RPS14, RPS19, RPS7, RPS28

Column: pr5c00400_si_003.xlsx-abund_MRC5-Unnamed_23
Genes (20): FUBP3, RPL10L, RPS18, RPS3, RPS11, RPS17, EIF2AK2, RPS25, RRBP1, APEX1, RPL22L1, RPS9, RPL23, RPL13A, RPS5, RPL27, RPS4X, RPL9, RPS7, RPS19

Column: pr5c00400_si_003.xlsx-abund_MRC5-Unnamed_24
Genes (19): NOMO2, SBDS, NOMO1, STAU2, PELO, DNAJC2, EIF2A, CCDC47, HSPA5, RPSA, EIF3C, NCLN, NAA15, EIF2S1, NOMO3, BAG6, HABP4, SEC61A1, YTHDF3

Column: pr5c00400_si_003.xlsx-abund_MRC5-Unnamed_25
Genes (210): RALY, RPS6, PABPC1, ZNF579, LARP1, STRAP, SNRNP200, FAM120A, CPNE3, RPS9, RTCB, SNRNP40, MFAP1, YTHDF3, LRRC59, SRPK1, RPL36, GTPBP4, DHX15, SNW1, RPS25, SRP9, PABPC4, MTDH, UBAP2L, EFTUD2, RPL14, CLTC, RPL10A, CCDC47, RPL4, TBL2, CIRBP, PRPF38A, RPS4X, PDAP1, RPL22, BTF3, THOC1, RPL18, HMGB3, RPL17, FARSB, UPF1, PELP1, DDX1, YTHDF2, ASCC1, EIF3B, DCN, RPS18, LARP4B, SF3B2, THOC6, RPS17, RPL3, SPTBN1, RPS28, MOV10, APEX1, CSDE1, HDLBP, PRPF8, EIF3CL, RPS5, DNAJC2, TNPO1, ADAR, RPL23, ATXN2L, CPSF2, RPLP0, SERPINH1, RSL1D1, HNRNPUL2, IGF2BP3, TSLIG3B, NUFIP2, SON, PABPN1, RPS11, IGF2BP1, EIF3C, RPL18A, SAFB2, RPS4Y1, SUPT6H, FNDC3A, RPL12, RBMS2, IFI16, RPL9, RPL5, RPL7A, RPN1, RPS3, RPL38, EIF2S2, G3BP1, ZC3H7A, EIF3D, RTN4, EIF3E, RBM22, SF3A3, GRSF1, GIGYF2, EIF2S1, PA2G4, TOP1, STAU1, PARP1, CHLSN, RPS20, EIF2AK2, SPATS2L, AHNAK, ASCC3, RPL27A, RPS15A, HNRNPC, ZC3HAV1, CSTF2, TRIM25, ERI3, ANXA2, PDCD11, FNDC3B, RTCA, CKAP4, ABCF1, RPS14, G3BP2, RPS16, RPL10, RPS12, MYEF2, DHX36, PPIB, SRSF5, SBDS, ANXA11, RPSA, METAP2, RPS8, RPS7, CAPRIN1, SLC3A2, EIF3H, RPS27L, DDX21, SPATS2, NAA15, RPS2, SAFB, RPL24, SRP14, RPL27, USP10, EIF4A3, HNRNPL, CTNNA1, RPL23A, FUBP3, RPL6, RPL30, CSTF1, FKBP3, SND1, RPL22L1, UBTF, FARSA, STAU2, SEC63, APOBEC3C, ELAVL1, IGF2BP2, PHF6, RCC2, SLC25A11, WDR33, RPL13A, ZC3H15, HNRNPR, CRNKL1, HNRNPA3, PRKRA, NCOA5, RPL37A, SMARCA4, RPL7, KTN1, HABP4, RPS15, YBX3, EDF1, CNBP, RPL11, DHX29, RBM3, RPS21, RPS3A, RPS19, RBM17, SRSF3, RPL8, EIF3A, TIMM50, RPS24, RRBP1

Column: pr5c00400_si_003.xlsx-abund_MRC5-Unnamed_26
Genes (56): RPSA, RPL3, RPL38, RPL11, RPL5, RPS20, RPS12, RPS2, RPS6, RPL14, RPS16, RPL17, RPS4X, RPL27, RPS14, RPS24, RPS25, RPL6, RPS11, RPL9, RPL24, RPL18, RPL4, RPL22, RPL22L1, RPS27L, RPS18, RPS21, RPS3A, RPS28, RPS7, RPL13A, RPL36, RPL30, RPL23A, RPS8, RPS3, RPL12, RPS15, RPL8, RPL10, RPS19, RPS4Y1, RPL7A, RPS9, RPL10L, RPS15A, RPL18A, RPLP0, RPS17, RPL27A, RPS5, RPL7, RPL37A, RPL23, RPL10A

Column: pr5c00400_si_003.xlsx-abund_MRC5-Unnamed_27
Genes (33): RPL7A, RPS7, RPS15A, RPL13A, MAP1A, RPS16, EIF2S1, RPS17, CTNNB1, RPL37A, RPS3A, GNB1, EIF3F, RPL23, YBX3, RPS20, RPL24, HNRNPUL2, LIN7C, GNA11, RPL27, RPS21, EIF3B, RPS11, FABP5, CAPRIN1, CAPN5, RPS9, SLC3A2, GNAQ, EIF3D, RPS28, EIF2S2

Column: pr5c00400_si_003.xlsx-abund_MRC5-Unnamed_28
Genes (61): RPL17, RPS21, RPL13A, RPS3, RPS7, RPL10L, RPL14, ABCF1, RPL9, RPS9, RPL23, RPS3A, RPL7A, RPS25, PABPC4, RPL12, RPS16, RPL18, RPS14, RPSA, RPL36, RPS20, RPS4Y1, RPS18, RPS27L, RPS15A, RPL23A, RPS12, RPS2, RPS28, RPS11, IGF2BP3, EIF2AK2, RPL22, RPS4X, RPL11, RPL18A, RPS19, RPL10, RPLP0, RPL24, RPS17, RPL6, RPL3, RPL7, RPS24, RPS6, RPL5, RPL10A, RPS5, RPS8, RPL4, RPL27, FARSB, RPL27A, RPL38, RPL8, RPL30, RPL37A, RPS15, RRBP1

Column: pr5c00400_si_003.xlsx-abund_MRC5-Unnamed_29
Genes (17): EIF2S2, LARP1, EIF2S1, EIF2A, RPS5, EIF3E, EIF3F, EIF3C, EIF2S3, EIF3B, RPS17, EIF3H, RPS3, EIF3D, EIF3A, RPS3A, EIF3CL

Column: pr5c00400_si_003.xlsx-comb_MRC5-Unnamed_1
Genes (79): SERBP1, ZC3HAV1, SLC3A2, NOP56, EEF1G, LIMA1, VAPB, RAB1A, TMPO, TRIM25, CLIC1, TBC1D10A, PLEC, RPL24, VAPA, PPME1, BSG, ATXN2L, AHNAK, FLNB, LRRC59, HSPA5, SND1, DLG1, CAST, ENO1, KTN1, HSPA8, ITGA6, ZC3H15, CNN2, SPTBN1, DHX29, PCBP1, LARP1, ALDOA, CTNNA1, EEF2, EIF2A, HDLBP, RDX, JUP, RPL23A, DBN1, RSL1D1, RPS2, CTNNB1, CALD1, TLN1, RPL15, EIF2S3, FLNA, PRDX1, RAN, EIF3E, EZR, PICALM, EHD1, HNRNPK, MYH9, FSCN1, PFN1, RPL14, YWHAZ, YWHAE, EPHA2, SCRIB, PKM, PSMB6, RPL6, SPTAN1, PUF60, GIGYF2, RPL29, ATIC, RTN4, ITGB1, RPL7A, HCFC1

Column: pr5c00400_si_003.xlsx-comb_MRC5-Unnamed_2
Genes (33): RBMX, HNRNPA1, ALYREF, HNRNPH1, SNRNP40, SYNCRIP, RALY, RBM8A, CRNKL1, PABPC1, RBM22, SF3B2, SRSF1, HNRNPM, SF3A3, SNRNP200, SF3B1, SF3A2, EIF4A3, PRPF19, HNRNPR, SF3A1, HNRNPK, SNW1, SF3B3, HNRNPU, CDC5L, PRPF8, HNRNPA2B1, HNRNPA3, HNRNPC, HNRNPF, EFTUD2
